Paper: PMC3719965
Source: Rummagene, which extracts columns of genes from supplementary tables. Genes are given as human symbols even where the study used another organism, and not in the table's order.

Column: v1.xml-Table_1-Gene
Genes (37): TRAF2 HPGD SMARCA4 SERPINH1 CYP11A1 MMP3 LRP8 DHCR7 APOE ALDH2 DEFA6 DLX4 C2 AGTR1 EPHX1 HMGCR ADRB2 ACE KCNN3 IGFBP3 NR3C1 CRHR1 APOC2 NAT2 PTGES PGR LIPC MMP9 PTGER2 ABCA1 IL5 MBL2 PTGIS CFHR1 APOB MMP1 PCSK9

Column: v1.xml-Table_2-Gene
Genes (6): DEFA6 PGR TRAF2 APOC2 MMP2 NAT2

Column: v1.xml-Table_3-Gene
Genes (5): PTGER2 LIPC SERPINH1 KCNN3 HMGCR
